Gene lists read by software from the paper's tables and supplementary files (Rummagene). Names were converted to human gene symbols, whatever the organism studied; row order is not kept.

Genes (10): BMP5, HAND1, HOXD9, IL1R2, OGN, PITX1, PITX2, POU4F2, SLC16A12, SLC22A2
Column: mmr-18-03-2857.nxml--Gene
Caption: including 945 upregulated and 667 downregulated DEGs. The top 10 DEGs are presented in **Table II**  Top 10 most differentially expressed mRNAs between HD patients and healthy controlsPITX1POU4F2HAND1HOXD9SLC16A12PITX2BMP5OGNSLC22A2IL1R2

Paper: PMC6102687
